Paper: PMC4213195
Gene lists read by software from the paper's tables and supplementary files (Rummagene). Names were converted to human gene symbols, whatever the organism studied; row order is not kept.

Column: cin-13-2014-093.pdf-2-Unnamed_1
Genes (30): APC, BMP4, CCNB1, CCND1, CCND2, CDH1, CTNNB1, DKK1, DVL1, DVL2, DVL3, FZD1, FZD10, FZD2, FZD3, FZD4, FZD5, FZD6, FZD7, FZD8, FZD9, LEF1, LRP5, LRP6, PTCH1, PTCH2, SFRP1, TCF7L1, TCF7L2, WNT2B

Column: cin-13-2014-093.pdf-4-GEnEs
Genes (27): AXIN1, CCNB1, CCND1, CDH1, CSNK1A1, CTNNB1, DKK1, DVL2, DVL3, FAS, FZD1, FZD10, FZD2, FZD4, FZD5, FZD6, FZD7, GLI2, LEF1, LRP5, LRP6, SMARCB1, SMO, TCF7, TCF7L1, TCF7L2, WNT5A

Column: cin-13-2014-093.pdf-5-GEnEs
Genes (8): APC, DVL1, FZD9, JAG2, PTCH2, SFRP1, WNT1, WNT2B
